Paper: PMC11375884
Gene lists read by software from the paper's tables and supplementary files (Rummagene). Names were converted to human gene symbols, whatever the organism studied; row order is not kept.

Column: 12885_2024_12877_MOESM2_ESM.xlsx-Table_S8-Unnamed_1
Genes (98): TNFSF15 TGFBR1 STING1 ICOSLG TNFRSF9 HLA-E CD276 KIR2DL3 IL2RA IL6R TGFB1 CD244 TNFRSF4 TAPBP CD70 CD86 LAG3 HLA-C SPACA9 HLA-DPA1 LGALS9 TNFRSF17 CD160 CD274 HLA-B HLA-DOB HLA-DOA HLA-F HHLA2 KIR2DL1 CD80 IL6 TNFRSF25 IDO1 CD28 ENTPD1 CSF1R LTA KLRC1 TNFSF18 ULBP1 PDC CD40LG HLA-G KDR TNFSF4 PVR TIGIT HLA-DQA2 NT5E HLA-DMB TNFSF13 BTLA TNFRSF13C PDCD1LG2 TNFSF14 HAVCR2 HLA-DMA TBXT IL10RB TAP2 VSIR DCX NT5C2 CXCL12 TNFRSF18 CD48 HLA-A TNFRSF8 CD96 CXCR4 CD40 HLA-DRA RAET1E TNFRSF13B ADORA2A CD27 HLA-DRB1 MICB NECTIN2 MATN1 HLA-DQB1 HLA-DPB1 TNFSF9 TAP1 VTCN1 KLRK1 TMIGD2 SIGLEC15 B2M CTLA4 PDCD1 TNFSF13B TNFRSF14 IL10 ICOS HLA-DQA1 FUT1

Column: 12885_2024_12877_MOESM2_ESM.xlsx-Table_S10-Unnamed_2
Genes (1116): TMEM204 MYO1D CES2 EMCN SLC16A3 RSBN1L PRR5-ARHGAP8 IST1 SFTPA2 ADGRG6 PCDHA12 PCDHA7 HID1 OR2W3 GPRC5D MMP28 LOXHD1 COMMD3 CAVIN3 APBB2 ROS1 ZFPM2 PCDHA5 DCDC2 PPM1J BABAM1 PLK5 NT5E TCEAL4 CMTM1 ZNF711 GCAT PTN PAPPA SYNPR CHEK2 GRHL1 KTI12 LONRF3 SLC46A3 DLC1 C12orf56 SLC5A9 ESCO2 C9orf40 EREG ANTXRL ENPP4 TIMM8B PKD1L3 WDR89 HSD17B4 SYT6 PCDH12 ATP4B RNF8 ESR1 PLEKHA1 FNDC3A DNASE2 ZNF655 ELANE IFT140 CDK2AP1 CDK20 SNRPC STOX2 BOLA1 CHST7 EIF2A LSM2 ENPP5 ADGRD1 PLPP5 ATP5MG ITPRIPL2 CRYGS SNRNP27 CCDC51 NKAPL SFTPA1 SYCE2 EXOSC5 SWAP70 FABP6 TFPI2 TBXA2R HAS1 SNX29 AP1G1 ZNF331 KLK1 PPP1CB ATP13A5 TMEM260 PNMA5 EVI2A FOXRED2 BCAR3 PCDH19 HSPB8 ZNF385D ANO5 CHRDL1 PEX39 JMJD7 CHST5 CHIA NR0B2 VMA21 GSK3A FAF2 SLC12A9 TMEM125 FGF8 GNB3 TIMM29 NOP10 SLC11A2 LRCH2 NPTX2 PLAAT1 HGD SDC2 ST6GAL2 SIPA1 HTRA2 SMC1B THOC1 SMAD7 PGAP6 SIGLEC5 LRIF1 PMP22 CD68 NIFK SAMM50 MBD2 ERN1 REG4 ATP5MJ HSD11B1 UPF3B RSPO4 DDB2 GAS6 SGCA CDKL2 ADAM20 CLDN14 CTPS2 RIN2 CTNND2 CLCA2 TCERG1L SMCP AGTR2 PCDHGB4 CRTAC1 PAK1 NOVA2 FLT4 PLA2G4D OR2B11 KNTC1 SPTA1 UQCR11 TUBB8 SUSD4 NDUFB1 GNB1L LYG2 RNF180 EPHA5 THYN1 MSR1 ZNF423 POLR3K WDR31 EHD1 SLC52A1 CDH5 KCNE4 TOLLIP DEF8 CFD CLEC19A AGPAT2 PXN PTX3 TMED5 SMIM19 TMEM92 DPY19L2 GMFG ALG13 TRAM1 MSGN1 SLC41A2 HAUS4 REL DENND3 SPRYD4 FLRT3 CYBA TMEM231 PRPF38B PCDHGB6 NSUN6 KRTAP2-3 WNK4 NRG3 FAM163A DLX6 NRTN ZFP42 CBLN1 SOCS3 VAV2 MGAT4B RUMY3 DCHS1 CUTA JPH1 B3GNT7 MYT1L SLC19A3 NSD3 IL6 SERPINE1 CSE1L BRD3OS PSMG1 FAXC STX3 ZKSCAN1 SLC25A17 RGS3 RMI2 ANXA5 CRLS1 ARHGEF10L SCD5 RAP2A FHL5 CCDC177 TYW1 ERFL ZNF576 MAP1LC3C DNAJC3 MGRN1 LDB2 PON2 GOLGA8K RUMY2 CD14 DRAM2 KLF17 MMP19 USP20 C2orf68 RIPOR1 ITGB6 SAMD11 RPL13A NOL12 CNDP2 PFN2 UQCR10 SYNC ZRANB2 CEBPB SLIT2 PCDHA3 SPX CSTF3 SELENOV TSLP ARHGAP45 PCDHA6 AZGP1 ZNF665 DHX57 ZNF730 PKIA RGCC SLC16A9 ERGIC1 CRACR2B THBS1 SLC8A3 TMEM31 ST6GALNAC5 OLFM4 LOXL2 KCNK3 CCDC124 E2F6 PTGER2 GLYATL2 PLA2G5 B3GAT2 MTUS2 BMI1 DVL1 KIRREL2 CCDC34 OCLN SDHAF3 C11orf96 C6orf136 HAPLN1 VIL1 MYZAP HSPB7 CALML6 RASL12 P3H4 PCBP2 HERPUD1 C2orf69 RTL9 PCDH8 WNT8B ANGPTL3 COX14 GTF2H3 CCDC138 C18orf21 ZEB2 CHEK1 ARC SMIM8 TRIM8 MORN4 SOCS1 FCN3 NEK6 CYP1B1 SMIM22 KCNK17 ORAI3 BCL11A CASP3 SERTM2 FCGR2A RPRM TIMP2 HDAC8 PELI2 SLC43A2 SOX17 IRS4 HSPB9 DDX18 CLEC4M C10orf62 PKNOX2 PCDHGA12 CTIF RASEF ZNF578 CNTNAP4 ACTR6 CD300LG GRM3 ELMO3 MYLK3 MCEMP1 WNT5A BMP5 KLK2 EEF1E1 UBR7 TMTC1 GGTLC1 BMP2 TENT5B TRIM55 ARL14EPL PSAPL1 MAPK3 BCL6B UGT2B4 CAMK2A ADAMTS17 PSKH1 PPBP UPK3A ZC3H3 CLEC11A ASL NAV3 BCDIN3D CLIC5 DLG2 RFPL2 ALDH7A1 ITGBL1 PDE1A ARMCX5 LRRN4 LMO4 LURAP1L ROBO4 TRIM58 PCLAF CD163L1 SNCA ST6GALNAC4 BTBD2 SBK3 PCDHA13 KLRK1 MBNL2 UBB BDH1 CYP19A1 ZFP36L2 OPRL1 CPB2 MEDAG FEZF1 AADACL2 DUSP22 HAND1 SLC34A2 NFYB CLEC3B ZER1 FGG GUCY2F PDE3A TINAGL1 TNFRSF10B NT5C3B PHGDH HES6 PDGFRA AMY1B SELENOI NOTCH2NLR EDEM1 TTLL6 SHANK1 TRIM61 PTTG1IP ITIH3 APOC2 ORC2 PNMA2 CHODL CD47 ANXA11 PRKCZ SNAPC1 LIN52 FRA10AC1 CYP2C19 H4C3 KRR1 STAB1 DOCK5 DEFB131B GPR142 ZNF771 CRIP3 ALPL RBM46 CYP2C18 NAGS ZNF280C TEX22 PAX9 GFRA2 HGF UEVLD LAMC3 PTBP3 AGL UGP2 SNX31 TIMM9 GLRB PITX3 LRCH1 TMPO GBP6 MMP8 DCUN1D5 MYL6B SERPINA10 PARVA CD59 MAMSTR LRRC32 DBI PIEZO1 DSC3 TRPV1 WSCD1 CDK5R2 NPNT APOB CHMP4C SYT16 DPYSL2 CLEC1B LYPD6B FAM13C TOP3B TMPRSS13 F5 FMR1 KHDRBS2 ARAP3 PHF5A SLN DYNLT1 JPH2 IGFL4 ZRANB3 SEPTIN9 SKI HRC C4BPB RRAGB C6orf52 PKP3 ANO3 C1orf56 PPM1G LIPT1 TJP3 CEP112 PKIG SLC35F2 TMEM14A TSC1 STAP1 RGS19 PRKAA2 OTUD5 GOLGA8Q LNP1 ARL14 WNT2B IL11 LGI2 SAYSD1 PYGB COL28A1 COX7A1 ARHGAP24 CSRP1 NOCT RHPN1 KBTBD7 SOD3 SEMA3D TRIM45 MPRIP GALC SPMIP5 ZNF512 ONECUT3 HPR MIPOL1 CSNK1A1L SPARC EGR2 KIF15 MAX UPB1 CABP7 NKAP SERF1A STXBP1 MGAT5 VCF2 XPO1 GPR50 SLC4A11 IFT27 ZFYVE16 FMOD PDPK1 H3C8 MRAP2 HNRNPA1 KRT85 ADD3 PTGIS FSTL3 ITGA3 SLITRK5 KANSL1L SLC25A13 RALGAPA2 PDE1B BCAR1 LPL AGPAT3 KLHL4 PCARE SHROOM1 QSOX1 TPSB2 CEACAM6 SKIDA1 FBXW5 ADORA1 TMEM217 SMARCD1 JAKMIP1 JAK1 FUNDC1 PDLIM3 DIRAS1 MUL1 CDKN2D PDGFRB ANKMY2 MDH1 PCYOX1L THBD ADH7 WTAP MUC1 CIMIP2C DNAJC30 CLCN2 ABCC9 POSTN TMA7 NAT8 RHD TUSC1 FAM120C NDUFA7 ZSCAN1 CACNA1H FLNC EEF1AKMT4 KCND3 THEMIS2 KNDC1 PLEKHF1 FAM162B CD151 KLHL13 ADAM11 L2HGDH H2BC9 SACK1D MYL2 GPR4 HELLS LEF1 SRSF10 ACVRL1 PDLIM7 PCDHA2 RWDD2B H2AC8 VIPR2 SYNE3 RPS25 NNMT SUSD1 OTX1 KCNQ1 C14orf119 PMEL ERH ATP8B3 POMGNT1 GPIHBP1 DSCAM IL36R CNNM4 ZSCAN25 SEMA3B ZDHHC7 GBP3 TBC1D1 LAS1L FRAS1 SEZ6L2 GABRP PCDHGB5 TAGLN ZNF573 MARCHF8 DNAAF1 FER TADA2B TIMM21 UGT1A7 GDAP1 CACNA2D2 PCDHGA10 CYB5A SLFN13 SPINK2 CCL2 DACT3 ZNF613 CRISP3 GLDN GALNT2 EIF4ENIF1 MSN RPL36A PNN WWP2 GCGR PLAUR KHDC4 GPRIN1 OOSP3 GAMT NHERF2 PGM1 HTR2B SMPD1 MCCC1 C21orf91 ATP6V1F DGKA WWC1 PTPN5 SERP1 OSR2 TMC4 KLRG2 VRK1 ZNF718 UBXN8 ALPK1 HNF1B SCN7A FBLN2 GRHL3 ATP1B2 F10 TEX19 NXF3 SLC12A7 FOXD4L4 TNFRSF8 FDX2 RSPH10B TP63 CHRDL2 FLT1 VWA2 DUS4L SLC9A9 RP1L1 CCR1 PMFBP1 IFI27L2 DBP APIP STOM ISM2 SNRPG TENT5A HTR2A DLX5 IRGQ PTGER1 VMA12 PUDP ANK2 TEX35 PTGIR MYO1G MAGED4 ITGB1 TSPAN2 NPPC CALM2 GNAT1 HP ZNF394 FBXO2 STON2 FNTB NAPSA RTL3 NPIPA5 ARHGAP40 PLPP7 TXNDC15 FN1 KCNE5 MYLK STPG2 CD302 CCND2 PCDHGA11 COL4A1 FOXP2 MYADM CES3 LMNB1 FOXI2 GPR160 CACNA1E CRIPTO CCM2L STMP1 HOXB5 FAM110D VSIR ZFYVE28 NKX2-1 SNAI1 FBLIM1 PBDC1 CDKN1B ACTR2 SDC4 APTX GEMIN6 ANTXR2 TAF11 THTPA KCTD1 PCDH1 GSTA1 GADD45B PLEKHJ1 PECAM1 TRMT2A ZNF257 HSCB PCDHGB7 CCDC141 KLHL15 ADCY7 SAMTOR MSMB IRX1 FGF12 C2orf42 ASB3 MYO1C AOC1 NOTCH4 RPL10L ZNF703 CSTA MRPL42 GREM2 CACNG8 SFRP5 CD93 HSD3B2 FGA CPLANE2 DEPTOR NHERF1 CDC50B AOC3 CST3 BAG4 EXOC3L1 JHY AP5S1 CXCL2 PTP4A3 TSTD1 TNFRSF12A HOXC5 H4C11 TRIR PTEN MAGEL2 STOX1 TFR2 RAET1E ZNF366 MT1A NPY4R2 RIMS4 MFAP3 MAP4K2 NUDT11 CDK5 RPS6KA5 GGCT ARMC9 LRRC4 SLX4IP FADD TDP1 TMED6 MYEOV CA11 TPRKB UNC5A SLC38A8 RBBP7 LRRK2 B4GALT4 GJB7 CEP19 RPS19 ADI1 RHEB TTC39B MT-CO2 TRAPPC13 TCF25 APOH HMGN3 CHAF1A PEG3 CCK CHMP2B ACTG2 DTNB OXNAD1 TPRG1 ASCL4 GFUS RELT NKX3-2 EGLN1 RNASE1 ATP11A SLC13A2 SLC22A31 FKBPL TMOD1 ACOT11 ZP1 HAS2 SORBS1 ELOF1 FAM43B RAB43 LSM7 TRAPPC3L FOXD1 IGSF11 CTTNBP2 TCF21 RBBP8NL IFT57 CREB3L3 PCDHA11 EIF3B RPF1 TMEM168 LPCAT1 IQSEC3 SAP30 ACSS3 TRIP6 CDX2 PDE2A SLC26A9 MOCOS GJA5 CSRNP1 ULK2 PCDHA8 HOXB4 ANGPTL1 TMEM39B EPDR1 LAMTOR5 ZNF589 CYP39A1 DPP4 MRO SNW1 MICAL2 C2orf76 HIGD1B PRXL2C MBOAT7 ZNF727 IGSF21 KCTD6 EPOP ANXA6 TICAM2 PCDHA4 CTSD TIGD3 SNX32 SP6 SERPINB6 KRTAP4-1 ZNF808 CCNI2 C4orf17 RPS17 CIART NEDD8 ACTA2 DPP6 ADD1 L1CAM PEPD FAM114A2 HRK RSPH6A HKDC1 KIAA2012 LUZP2 GOLGA2 BGN ASF1B MFSD2B WFS1 KRABD4 PPM1E A2M CSMD3 ARHGDIA ZNF415 HPRT1 TTF2 SCG5 FOLR2 OR52N4 AIFM3 PALM3 STAC2 PTH1R DIPK2A FCAR HOGA1 KRT74 MST1R DES MME ZNF737 SMIM10L2A KIF20B CLIC3 SEMA7A CALD1 ALPP INSYN2B TMEM248 KHK ARHGAP19 GALNT8 DDX56 TNFRSF18 ZNF213 GLP1R SLC12A4 NALF2 ARHGEF40 SMPDL3B CCDC68 PPP4R3B NHS LDAH MED12L SULT1A3 FRMD7 UGGT2 SFTA2 GPR33 KANK4 SERPIND1 PTPRU MAK16 LIPK C15orf40 ASXL3 APOBEC3F ABCA5 USP39 TRIB1 THY1 MACROD2 NACC2 LAIR2 PTRH2 DIO2 WDPCP ADH4 IGSF9B ERLIN2 FRMD3 DDN CD9 S100A5 LDHAL6A DLG3 PRDX2 FARSA ZNF84 LATS2 DNAJB11 CALR3 SEC31A HSF1 ABCA13 GOLGA8T ASH2L CLDN5 NFKB2 IL18R1 SPESP1

Column: 12885_2024_12877_MOESM2_ESM.xlsx-Table_S11-Table_S11_Mitotic_spindle_genes_from_the_MSigDB_portal_Related_to_Fig_9A
Genes (199): CENPF STAU1 SORBS2 NUSAP1 ARF6 LLGL1 CDC42BPA PAFAH1B1 FSCN1 CPAP CCNB2 FBXO5 LATS1 CDC42 SPTAN1 ABI1 STK38L SASS6 ARHGAP29 KIF5B ARHGEF2 MAP3K11 PCM1 SHROOM2 CDK1 CEP250 NEDD9 SMC1A MARCKS TUBA4A RFC1 TIAM1 NF1 MID1 ANLN RAPGEF5 MYH9 BIRC5 ESPL1 NCK1 CCDC88A PDLIM5 PREX1 ARHGAP10 PXN KLC1 KIF22 ARL8A TUBGCP6 ARHGAP4 KIF4A CDC42EP4 AKAP13 PRC1 KIF1B DLGAP5 FARP1 TLK1 INCENP RHOT2 SYNPO CLIP2 RASA2 ECT2 TOP2A CDC42EP1 NET1 EPB41L2 DOCK4 BIN1 EPB41 CDC27 KIF3C CDK5RAP2 NCK2 VCL KNTC1 DST ARHGEF3 CTTN DYNC1H1 ARHGEF11 FGD4 CD2AP DOCK2 ARHGDIA KATNA1 NOTCH2 KIF20B ALS2 NEK2 ATG4B CLIP1 TAOK2 TUBGCP3 SHROOM1 DYNLL2 PIF1 KPTN BCL2L11 BCAR1 PLEKHG2 TUBGCP5 PLK1 WASF2 CKAP5 LRPPRC CDC42EP2 APC PKD2 CLASP1 TUBGCP2 DLG1 MARK4 ROCK1 MID1IP1 KIFAP3 NDC80 WASF1 FLNB RASA1 GEMIN4 TUBD1 TSC1 CEP131 KIF11 KIF23 CNTRL CSNK1D CEP57 RALBP1 ALMS1 NUMA1 SOS1 EZR TTK ARHGEF12 YWHAE RASAL2 ACTN4 UXT RAB3GAP1 TRIO HDAC6 CAPZB ARFGEF1 SPTBN1 NIN MYH10 FLNA ARFIP2 TPX2 LMNB1 PCNT ARHGAP5 BCR PCGF5 MYO9B KATNB1 SMC3 WASL CENPE ABR RAPGEF6 RICTOR RABGAP1 PALLD ARHGAP27 FGD6 CEP72 SEPTIN9 CNTROB OPHN1 PPP4R2 SSH2 CYTH2 KIF3B HOOK3 AURKA MAP1S RANBP9 TBCD ITSN1 BUB1 ARHGEF7 KIF2C KIF15 BRCA2 SMC4 MAPRE1 GSN CEP192 SUN2 ABL1 ARAP3 RHOF MYO1E RACGAP1 SAC3D1

Column: 12885_2024_12877_MOESM2_ESM.xlsx-Table_S11-Unnamed_1
Genes (184): RMDN3 MAD1L1 SMC3 IK DLGAP5 TNKS HAUS3 MAD2L1 STAG1 EML3 CXCR2 GEM ODAM GIT1 MBIP AURKA TPR TUBB1 DYNLT3 MAP4 CCSAP TADA3 ATAT1 WDR5 CDC14B KAT2B NUSAP1 MAP10 HAUS8 KATNA1 PHLPP2 CLASP1 DCDC2 HAUS2 PKHD1 POLDIP2 ARHGEF7 PTPN7 MAPRE3 TUBB3 RTRAF TBL1X HAUS5 RACGAP1 TUBB4A NUP62 CDC6 CENPE IKBKG TRAT1 USP44 CKAP2 HAUS4 CUL3 RAE1 TMEM9 DCDC1 KIFC2 ECT2 DIAPH1 PKP4 MAPKBP1 FAM161A SPOUT1 GOLGA2 KIF18A SACK1D KLHL22 CLASP2 TBL1XR1 EML1 PLK1 PKD2 SGF29 KIFC1 RMDN2 TFDP2 FLCN WAPL KNSTRN KAT2A AAAS TUBB2A RPS3 NUDC TUBB2B DCTN1 KAT5 CCDC117 BCCIP PYCR3 MAPRE1 TRAPPC14 YEATS2 STAG2 CDC16 MAK MYF6 MAP1S KIF18B EML2 HSF1 HNRNPU SKA1 EFHC1 DYNLL1 CKAP2L CDC42 RCC2 CDK1 TUBB TACC3 OR2A4 MAP9 HAUS6 KATNBL1 KIF22 TPX2 HEPACAM2 GPX2 CAPG HAUS1 CDC7 TUBG1 TUBB4B CDC27 WNK1 SLC34A1 MISP NEIL2 HAUS7 CEP295 CDC14C KIF11 HNF4G SIRT2 PRC1 RANGAP1 DR1 KIF20B TUBB6 CDK5RAP2 GPSM2 LIMK2 ESPL1 TPPP SMC6 SPAG5 AGBL5 CLTC ZZZ3 NGRN HDAC3 EML4 YPEL5 SKA3 EPB41 KIF23 ASPM NEDD9 TAF1D NIN HECW2 MAPK1 KIF2B CDC14A TUBB8 LSM14A TUBB8B WRAP73 CTTN NUDCD2 IQCB1 RMDN1 AURKB KAT14 WDR62 CD180 TBCK NCOR1 TADA2A SMC1A NUMA1 CNTRL
